Paper: PMC10326020 (part 3 of 7)
Gene lists read by software from the paper's tables and supplementary files (Rummagene). Names were converted to human gene symbols, whatever the organism studied; row order is not kept.

Column: 41467_2023_39729_MOESM12_ESM.xlsx-SupplementaryData9-BMP2_associations6
Caption: compared to that induced by TGFβ1 (Fig. 6a, top). Correspondingly, TGFβ1 induced morphologically larger cells11**9**  Supplementary Data 9
Genes (2299): AACS AADAC ABCA5 ABCB5 ABCC9 ABCG5 ABI3BP ABLIM2 ABRA ABRAXAS1 ABTB3 ACE2 ACER3 ACKR3 ACKR4 ACOD1 ACOX2 ACOXL ACSL4 ACSM6 ACTB ACTBL2 ACTL7B ACTL8 ACTR3 ACTRT1 ACVR1 ACVR2A ADAM10 ADAM23 ADAMTS1 ADAMTS17 ADAMTS3 ADAMTS5 ADAMTS6 ADAMTS9 ADAMTSL1 ADAMTSL3 ADARB2 ADCK2 ADCY8 ADGB ADGRA2 ADGRA3 ADGRB3 ADGRF1 ADGRG6 ADGRL2 ADGRL3 ADGRL4 ADORA1 ADRA1B ADTRP AEBP2 AFF3 AGAP6 AGFG2 AGTR2 AHCYL2 AIM2 AK4 AK9 AKAP1 AKAP19 AKAP4 AKAP5 AKAP6 AKAP9 AKIRIN2 AKR1C1 ALCAM ALDH5A1 ALG10 ALG10B ALG13 ALK ALPK2 ALPL ALX4 AMELX AMIGO2 AMPH ANAPC4 ANGPT1 ANGPT2 ANGPTL4 ANKRD13A ANKRD30BL ANKRD36 ANKRD50 ANKS1B ANO10 ANO3 ANTXR2 ANXA1 ANXA10 ANXA13 ANXA2 ANXA2R AOAH AP1S3 AP2S1 APBB2 APOB APOBEC4 APOL3 AQP9 AREG ARHGAP15 ARHGAP20 ARHGEF12 ARHGEF18 ARHGEF2 ARID3B ARID5A ARID5B ARL14EPL ARL3 ARL4D ARL6 ARL6IP6 ARMH2 ARNT2 ARPP21 ARRDC2 ARRDC3 ARSF ARSJ ARV1 ASAH2 ASAP1 ASB7 ASCC1 ASCC3 ASF1A ASIP ASPH ASPRV1 ASXL3 ATF7IP ATG13 ATG14 ATG3 ATG7 ATIC ATOH8 ATOSA ATP1B1 ATP2A2 ATP2C1 ATP5MC2 ATP6V0D1 ATP6V1B1 ATP6V1H ATP7B ATP8A1 ATP8B1 ATRAID ATRNL1 ATXN1 AXIN2 AXL AZIN2 B3GALT2 B3GLCT B3GNT7 B4GALT5 BATF BBS9 BBX BCAR1 BCAS3 BCHE BCKDHB BCL2L11 BCL2L14 BDKRB2 BDNF BECN2 BEND3 BEND5 BET1 BHLHE41 BIRC3 BLM BLNK BLOC1S2 BLTP1 BMP1 BMP10 BMP2 BMPR1A BMPR1B BMX BNC1 BNIP2 BOD1L2 BOLA3 BPGM BPTF BRINP3 BSN BTBD3 BTBD9 C10orf90 C11orf42 C11orf58 C11orf87 C12orf42 C15orf62 C18orf21 C1D C1GALT1 C1orf105 C1orf21 C1orf87 C20orf203 C2orf81 C3orf62 C4BPA C5orf46 C6 C7orf33 C8B C8orf82 C9orf72 C9orf85 CA10 CA8 CAB39L CABIN1 CACHD1 CACNA1A CACNA1H CACNA2D1 CACNA2D3 CACNB2 CACNG1 CACUL1 CALB1 CALCB CALHM6 CALM2 CALN1 CAMK1G CAMK2B CAMK2D CAMSAP2 CAMTA1 CAP1 CAP2 CAPN11 CAPN15 CAPN3 CAPRIN1 CAPZA2 CARD16 CARD18 CARHSP1 CARTPT CASD1 CASP14 CASP7 CAT CATSPERD CAV1 CAV2 CAVIN2 CAVIN4 CBLN2 CBR4 CCDC102B CCDC126 CCDC152 CCDC169-SOHLH2 CCDC177 CCDC178 CCDC196 CCDC33 CCDC54 CCDC59 CCDC71L CCDC73 CCDC88A CCDC90B CCKAR CCN3 CCNB1 CCND3 CCNG1 CCNG2 CCNI CCR3 CCR7 CCR8 CCRL2 CCSAP CCSER1 CCSER2 CCZ1B CD200 CD36 CD38 CD44 CD53 CD74 CD82 CD99L2 CDC123 CDC14C CDC37L1 CDC42EP3 CDC42SE2 CDC5L CDCA7L CDCP1 CDH1 CDH11 CDH12 CDH13 CDH17 CDH2 CDH22 CDH6 CDH8 CDH9 CDIN1 CDK1 CDK14 CDK15 CDK5RAP1 CDK5RAP2 CDKN1A CDKN2B CDV3 CEACAM6 CEBPE CEBPG CELF3 CELF4 CELSR1 CEMIP2 CENPA CENPW CEP120 CEP162 CEP192 CEP350 CEP63 CERS4 CERT1 CFAP20DC CFAP54 CFAP95 CFL2 CGGBP1 CGNL1 CHAC2 CHAF1B CHD1 CHDH CHEK1 CHEK2 CHKA CHL1 CHM CHMP2B CHORDC1 CHRD CHRDL1 CHRM3 CHRM5 CHRNA1 CHRNA6 CHST14 CHST15 CHST7 CHST9 CHSY1 CHSY3 CIITA CIMAP2 CLASP1 CLCN4 CLDN23 CLDN7 CLDND1 CLEC14A CLEC16A CLEC19A CLEC5A CLEC9A CLIC4 CLIC5 CLIP2 CLIP4 CLMP CLNK CLNS1A CMKLR2 CMTM7 CMTM8 CNBD2 CNBP CNDP1 CNEP1R1 CNGB1 CNGB3 CNKSR2 CNR2 CNTN6 CNTNAP3 CNTNAP5 COBL COL15A1 COL17A1 COL19A1 COL1A2 COL21A1 COL4A1 COL4A6 COL8A2 COLGALT2 COPB2 CORO2B COX7B2 CPAP CPB2 CPED1 CPHXL CPLANE2 CPLX2 CPNE4 CPNE8 CPOX CPQ CPSF6 CPZ CRAT CRB2 CREB5 CRH CRISPLD2 CRPPA CSF1 CSF3R CSGALNACT1 CSMD1 CSNK1G1 CSPG5 CSRP2 CSTF2T CSTF3 CTLA4 CTNNBIP1 CTNNBL1 CTTNBP2 CTTNBP2NL CWC22 CWC27 CWH43 CXCL1 CXCL11 CXCL17 CXCL6 CXCL8 CXCR4 CYB561 CYB5R2 CYP17A1 CYP1B1 CYP24A1 CYP26B1 CYP2B6 CYP3A43 CYP4B1 CYP4F22 CYP4X1 CYP7A1 CYRIA CYTL1 DAAM1 DACH1 DACT2 DAOA DAP3 DAPK1 DAPK2 DAPP1 DCAF4L2 DCAF8L2 DCBLD2 DCLK2 DCN DCP1A DCP2 DCT DDAH1 DDI2 DDIT4L DDX10 DDX11 DDX18 DDX3X DDX53 DDX60L DEFB115 DEMA1 DENND1A DENND4A DENND6B DEPTOR DGKG DGKI DGUOK DHRS12 DHRS7 DHRS9 DHTKD1 DHX35 DIAPH2 DIPK2A DISP1 DKK2 DLG1 DLG2 DLX3 DLX6 DMAC1 DMRT2 DNAAF2 DNAH5 DNAH8 DNAJB5 DNAJC15 DNAJC19 DNMT3A DOCK10 DOCK5 DOP1B DPH6 DPP4 DPYS DRAP1 DRC3 DRD1 DSC3 DSG1 DST DTL DTNB DUSP16 DUSP21 DUSP22 DUSP4 DUT DYNC1I1 DYNC2I1 DYNLRB2 DYNLT5 E2F3 E2F6 E2F7 ECHDC3 ECSCR ECT2L EDA2R EDAR EDEM3 EDN1 EEF2K EFCAB12 EFCAB13 EFEMP1 EFHB EFHC1 EFL1 EFR3A EFR3B EGFR EGLN3 EID2 EIF2A EIF2AK2 EIF2AK3 EIF3E EIF4A3 EIF4E EIF4H ELAVL4 ELK3 ELMOD1 ELOVL5 ELOVL6 ELOVL7 EMB EMCN EML6 EMX2 ENKD1 ENPP5 ENTPD3 EOMES EPB41L3 EPB41L4A EPB41L4B EPHA10 EPHA3 EPHA4 EPHA6 EPM2A EPPK1 ERAP1 ERBB2 ERBB3 ERBIN ERC1 ERCC6L2 ERG28 ERGIC3 ERLIN1 ERO1A ESCO1 ESM1 ESR2 ESX1 ETAA1 ETFDH ETNK1 ETNPPL ETV1 ETV4 EVA1A EVA1C EVC2 EVI5L EVL EXOC3L2 EXOC6 EXT1 EXTL1 EYA1 EYA3 EYS F3 FAABTP FABP5 FABP7 FAM107B FAM120C FAM124A FAM124B FAM131C FAM133A FAM133B FAM13A FAM163A FAM171A1 FAM193B FAM204A FAM20A FAM222A FAM228A FAM241A FAM3D FAM47B FAM50B FAM53C FAM78B FAP FAR2 FARP1 FASLG FAT3 FAXC FBLN1 FBN2 FBN3 FBXL17 FBXO15 FBXO28 FBXO31 FBXO32 FBXO33 FBXO4 FBXW10 FCGR2A FECH FEM1C FER1L6 FERMT2 FEZ2 FGB FGD3 FGF12 FGF13 FGF6 FGF9 FGFR2 FGL1 FGR FHAD1 FHL2 FHOD3 FIBIN FICD FIGN FILIP1 FMN1 FMN2 FMNL2 FNBP1 FNDC3A FNDC3B FNIP1 FNIP2 FOS FOXB1 FOXC1 FOXM1 FOXN3 FREM1 FREM3 FRMD3 FRMD4B FRZB FSCB FSIP2 FST FSTL5 FTH1 FTMT FTO FYN FZD1 FZD5 G0S2 G2E3 GABRA4 GABRG1 GABRP GADL1 GALC GALNT15 GALNT18 GALNT7 GALNT8 GALR1 GAP43 GAPVD1 GARIN1A GARIN4 GATAD1 GBE1 GBP1 GBP3 GCA GCFC2 GCLC GCM1 GCNT4 GDE1 GDI2 GDPD4 GFI1 GFRA1 GGH GGTLC2 GHR GJA1 GJD4 GK5 GKN1 GLCE GLDN GLI2 GLIS1 GLRA1 GLRA3 GLYATL3 GMNC GMPR GNA14 GNAQ GNAT3 GNB4 GNG13 GNL2 GNLY GNPDA2 GNPNAT1 GOLIM4 GOLPH3 GOSR2 GOT2 GPAM GPATCH2 GPC4 GPCPD1 GPHN GPHRB GPIHBP1 GPR149 GPR160 GPR68 GPRIN3 GRAMD2B GRB10 GRB14 GREB1 GREB1L GREM2 GRHL2 GRHL3 GRIA1 GRIA3 GRM7 GRXCR1 GRXCR2 GSC GSX1 GTF2A1 GTF2F2 GTF2I GTF2IRD2B GTF3C4 GTSF1L GUCA1B GUCY1B1 GUSB GXYLT1 GZMB H2BC11 H3-4 H4C8 H6PD HAAO HACE1 HAL HAND1 HAO1 HAPLN1 HAPSTR1 HAUS6 HBM HCAR2 HCCS HCN1 HDAC2 HDAC7 HDC HEATR1 HES1 HGH1 HHAT HHIPL2 HIF1A HINT3 HIP1 HIVEP1 HIVEP2 HK1 HK2 HLF HMBOX1 HMGA2 HMGCS1 HMGN2 HMHB1 HMX1 HNF4G HNMT HNRNPA2B1 HNRNPUL1 HOPX HOXC13 HPF1 HPGD HPS1 HPS3 HRH2 HS3ST1 HS3ST2 HS3ST3A1 HS6ST2 HSBP1 HSD11B2 HSPB3 HTR1B HTR2A HTR4 HUNK HUS1B HYDIN ICA1L ICE1 ICOS IDS IER2 IER5L IFI44 IFIT2 IFIT3 IFITM1 IFNAR1 IFNK IFT38 IGF1 IGF1R IGFBP3 IGFBP7 IGFBPL1 IGSF1 IGSF23 IGSF5 IHH IL10RA IL15 IL16 IL18R1 IL1B IL1R1 IL20RB IL22 IL31 IL33 IL33R IL36R IL4R IL7 IL7R IMPG2 INHBB INO80B INPP4B INPP5D INSL6 INTS4 INTS7 INTU IP6K3 IPMK IQCM IQGAP2 IRAG2 IRAK1BP1 IRF1 IRF4 IRF8 IRX5 ISL1 ISM2 ISOC2 ITFG1 ITGA2 ITGA6 ITGAE ITGAM ITGB1 ITGB6 ITGBL1 ITIH5 ITPR1 ITPRIPL2 ITSN2 IZUMO1R IZUMO3 JAM3 JARID2 JAZF1 KANK1 KANK4 KBTBD12 KBTBD8 KCNC1 KCNE4 KCNG2 KCNH5 KCNJ12 KCNJ15 KCNJ18 KCNJ6 KCNK16 KCNK9 KCNMA1 KCNMB3 KCNN2 KCNQ3 KCNS2 KCNU1 KCNV1 KCTD12 KCTD15 KCTD16 KCTD21 KCTD3 KDF1 KDM4B KDR KDSR KHDRBS3 KIAA0040 KIAA0408 KIAA0930 KIAA1191 KIAA1328 KIAA1549 KIAA1614 KICS2 KIF11 KIF13A KIF2A KIF3C KIF4B KIFC3 KITLG KLF12 KLF3 KLF4 KLF5 KLF6 KLF8 KLF9 KLHDC8B KLHL29 KLHL4 KLHL8 KLLN KPNA3 KPNA5 KPNA7 KRABD2 KREMEN1 KRR1 KRT14 KRT18 KRT6C KRTAP21-3 KRTCAP2 KSR2 KY KYNU L1CAM LACTB LAMA2 LAMA4 LAMC2 LAMP5 LAP3 LARGE2 LARP4B LARS1 LBP LBR LCE3A LCOR LCORL LDB2 LDLRAD4 LEKR1 LEPROT LGALS9B LGMN LHFPL6 LHX5 LHX8 LHX9 LIAT1 LIMK2 LIN28B LIN9 LINGO1 LINGO2 LIPC LIPF LIPG LKAAEAR1 LLPH LMAN1 LMCD1 LMNB1 LNPEP LOX LOXL4 LPIN1 LRATD1 LRCH1 LRGUK LRIG2 LRMDA LRP1B LRPPRC LRRC1 LRRC18 LRRC4C LRRC53 LRRC7 LRRC9 LRRN1 LRRN3 LRRTM1 LRRTM2 LRRTM3 LSM14B LTAP1 LTBP1 LUM LURAP1L LUZP1 LUZP2 LY86 LY96 LYPD1 LYPD3 LYRM7 LYSMD3 MACF1 MACIR MAD2L1 MAFB MAGEB16 MAGEB2 MAGEC2 MAGEC3 MAGI2 MALRD1 MAN1A1 MAN2A1 MAN2B2 MANEA MAOA MAP1LC3C MAP3K13 MAP3K15 MAP3K20 MAP3K7 MAP3K8 MAP4K4 MAP6 MAP7 MAP9 MAPK10 MAPRE2 MAPRE3 MARCHF1 MARCHF5 MARCO MARK3 MAST4 MAT2B MAX MB21D2 MBIP MBL2 MBNL2 MBP MBTPS1 MBTPS2 MCHR1 MCHR2 MCL1 MCTP2 MCUB MDFIC ME1 ME3 MEAK7 MED30 MEDAG MEF2C MEFV MEIS2 MELK MEP1B MEPE MESD METAP1D METAP2 METTL4 MFAP2 MFAP3L MFHAS1 MFSD8 MGAT4C MGLL MICAL2 MID1 MINDY3 MIOS MITF MIXL1 MLH3 MMD MME MMP14 MMP16 MMP24 MMP24OS MMRN1 MMUT MOCS2 MOGAT1 MOXD1 MPDZ MPP4 MPZL3 MRAP2 MRO MROH2B MRPL15 MRPL22 MRPL3 MRPL33 MRPL48 MRPS17 MRPS23 MSANTD1 MSC MSN MSR1 MSRB3 MSTN MT1HL1 MTAP MTCL1 MTFR1 MTHFD1L MTNR1B MTOR MTR MTRR MTSS2 MTUS1 MTUS2 MTX2 MUC1 MUC16 MUSK MXD4 MXI1 MYB MYC MYCBP2 MYCBPAP MYF6 MYH10 MYH2 MYLK MYLK3 MYLK4 MYO16 MYO1B MYO1D MYOM1 MYOT MYT1L MZT1 N4BP1 NAA30 NAALADL2 NAB1 NABP1 NADK2 NANOS1 NAP1L3 NARS2 NAT10 NAT2 NAV2 NAV3 NBPF3 NBPF8 NBPF9 NCAM2 NCBP2L NCF2 NCK2 NCKAP1 NCOA3 NDFIP2 NDRG1 NDRG4 NDST1 NDUFAF4 NDUFAF5 NDUFS4 NEB NEDD1 NEDD8-MDP1 NEFL NEGR1 NEK10 NEK11 NEK6 NES NEURL3 NEUROD1 NEUROD6 NEUROG2 NFAM1 NFATC1 NFATC2 NFE2L2 NGF NHLH2 NID2 NIPAL2 NIPAL3 NIPBL NIPSNAP3A NKAIN3 NKX3-2 NLGN4X NMBR NME8 NMNAT3 NMT2 NMUR2 NNMT NOBOX NOS2 NPAS2 NPAS3 NPHS2 NPR3 NPVF NPY NQO1 NR1H4 NR1I2 NR2F1 NR3C1 NR5A2 NRARP NRCAM NREP NRF1 NRG2 NRG3 NRP1 NT5E NTN4 NTPCR NTS NTSR2 NUAK1 NUB1 NUP35 NUP93 NUTM2A NXNL1 NXPE2 NXPH3 NYAP1 NYAP2 NYX OAS2 OC90 OCSTAMP ODAD2 OLFML2A ONECUT1 OPN5 OPRK1 OPRM1 OPTN OR10J1 OR14K1 OR2B11 OR2V2 OR4C45 OR52J3 OR52N2 OR5B12 OR6M1 ORM1 OSBPL5 OSBPL6 OSBPL9 OSTF1 OSTN OTC OTOL1 OTOR OTUD4 OXR1 OXSR1 P2RY12 P2RY6 P3H2 PABPC4L PABPC5 PACRGL PADI6 PAEP PAGE5 PAK3 PALLD PAMR1 PANK3 PANX1 PAPPA PARD3 PARD3B PARD6G PARP11 PARP14 PARVG PBOV1 PBX3 PCDH15 PCDH19 PCDH7 PCDH8 PCLO PCNX1 PCNX4 PCSK1 PDC PDCD4 PDE10A PDE11A PDE1C PDE3A PDE3B PDE4B PDE5A PDE7A PDE7B PDGFD PDHA2 PDHX PDK1 PDK3 PDK4 PDLIM5 PDPN PDYN PDZK1IP1 PDZRN3 PEAK1 PENK PEX12 PF4 PFDN1 PGAM4 PGAP4 PGC PGCKA1 PGM3 PGR PGS1 PHACTR1 PHF20 PHF3 PHLDA1 PHOX2A PHTF1 PHYHIP PID1 PIGA PIGF PIK3CB PIK3R4 PIP4K2A PIWIL4 PJA2 PKDCC PKHD1 PKIA PKIG PKN2 PLA2G4A PLA2G4F PLA2R1 PLAC1 PLAG1 PLB1 PLCB4 PLCG2 PLCL1 PLCXD2 PLCZ1 PLD5 PLEKHA1 PLEKHA5 PLEKHA7 PLEKHG3 PLIN1 PLK1 PLOD2 PLPP1 PLPP4 PLPP5 PLXNA2 PM20D1 PMAIP1 PMFBP1 PML PNLDC1 PNOC PNRC1 POFUT3 POGK POLR2M POM121L12 POMGNT2 POMP POPDC3 POSTN POT1 POTEC POTEH POU1F1 POU2AF1 POU3F4 POU4F1 PPARGC1B PPCDC PPFIA2 PPM1E PPM1L PPP1R12A PPP1R2B PPP1R2C PPP1R3B PPP1R3C PPP2CA PPP2R1B PPP2R3A PPP4R2 PPP4R3C PPP6R3 PRCP PRDM1 PRDM11 PRDM14 PRDM8 PRDM9 PRELID2 PRELID3B PREP PREX1 PRF1 PRG4 PRKAB1 PRKACB PRKCE PRKCG PRKD1 PRKG2 PRL PRMT2 PROSER2 PRPH2 PRPS2 PRR15 PRR16 PRR32 PRR5 PRR5L PRRG4 PRSS12 PRSS23 PRSS35 PSEN2 PSG5 PSKH2 PSMA1 PSMD3 PSMG1 PSMG3 PSPC1 PSTK PTAR1 PTBP2 PTCD2 PTCH2 PTCHD1 PTCHD4 PTER PTGER4 PTK2 PTK2B PTMA PTP4A1 PTPDC1 PTPN22 PTPN23 PTPRB PTPRD PTPRF PTPRG PTPRM PTPRZ1 PTTG2 PTX3 PUM2 PUM3 PUS7L PXDN PYDC2 PYGL PYHIN1 QKI QRFP QRFPR QSOX1 RAB11A RAB11FIP4 RAB18 RAB27B RAB31 RAB3C RAB3GAP2 RAB3IP RAB40A RAB44 RAB9B RAD50 RAD51AP2 RAD52 RAD54L RAI14 RANBP17 RANBP3L RANBP6 RANBP9 RAP1GDS1 RAPGEF1 RAPGEF5 RAPSN RARB RARRES1 RASA2 RASEF RASGRP1 RASSF10 RASSF4 RASSF6 RASSF9 RBBP8 RBCK1 RBM15 RBM15B RBM43 RBMS1 RBMS2 RBMS3 RBP1 RBPJ RCBTB2 RCC1 RCC2 RCN2 RCOR1 RECQL5 REDIC1 REL RELN RET REV1 RFC3 RFT1 RFX6 RGMA RGS18 RGS20 RGS3 RGS4 RGS6 RGS7 RGS9 RGSL1 RHBDD2 RHBDF2 RHEX RHOJ RHOU RIC1 RIGI RIN2 RIOX2 RLBP1 RMI2 RNASE1 RNASE10 RNF103-CHMP3 RNF11 RNF133 RNF135 RNF145 RNF180 RNF19A RNF214 RNF215 RNF217 RNF44 ROBO1 ROBO4 ROCK1 RORA RPAP2 RPE RPE65 RPEL1 RPL35A RPP14 RPRM RPS23 RPS27 RPS3A RPS6KA6 RREB1 RSPO2 RSRC1 RSU1 RTKN2 RTN3 RTN4 RTP4 RTRAF RUFY4 RUMY4 RUNDC3A RXFP1 RXFP2 RYBP RYR2 S100A8 S100A9 S100G SAA2-SAA4 SAMD4A SAMD5 SAMD9L SASH1 SASS6 SAT1 SBDS SC5D SCAF8 SCAMP1 SCD5 SCLY SCML4 SCN11A SCN1A SCN9A SCNN1B SDC4 SDK1 SEC16B SEC22B SEC61A1 SEC61G SEL1L3 SEM1 SEMA3A SEMA3C SEMA3D SEMA4C SEMA6D SEMG2 SENP6 SEPHS1 SERINC2 SERPINA9 SERPINB11 SERPINB2 SERPINB5 SERPINE1 SERTAD2 SERTM1 SESN1 SESN3 SESTD1 SETBP1 SF3B1 SFN SFXN1 SGCD SGCE SGCG SGIP1 SGK1 SGO2 SH2D4A SH2D7 SH3BGRL SH3BP1 SH3GL2 SH3KBP1 SH3PXD2B SH3RF1 SH3RF2 SH3TC1 SH3YL1 SHC3 SHISA5 SHISA9 SHISAL2B SHOC1 SHROOM2 SIK2 SIK3 SIL1 SIPA1L1 SIPA1L2 SIPA1L3 SIRPA SIX1 SKIC8 SLA2 SLAMF8 SLC10A1 SLC12A2 SLC14A1 SLC14A2 SLC15A5 SLC17A4 SLC17A8 SLC19A2 SLC22A15 SLC22A16 SLC22A2 SLC22A25 SLC22A6 SLC25A13 SLC25A18 SLC25A24 SLC25A26 SLC25A28 SLC25A4 SLC25A47 SLC26A7 SLC27A2 SLC27A6 SLC28A3 SLC2A12 SLC30A8 SLC34A2 SLC35A3 SLC35B1 SLC35B3 SLC35F1 SLC35F3 SLC35F4 SLC38A4 SLC39A10 SLC39A8 SLC41A2 SLC44A1 SLC44A5 SLC45A1 SLC49A4 SLC4A1AP SLC4A4 SLC4A7 SLC60A2 SLC6A13 SLC6A15 SLC6A9 SLC7A1 SLC7A14 SLC8A1 SLC9A1 SLC9A4 SLC9A9 SLCO2A1 SLF1 SLFN11 SLIT2 SLITRK1 SLITRK2 SLK SLMAP SLN SMAD2 SMAD6 SMARCA2 SMC3 SMC5 SMIM10L2A SMIM14 SMLR1 SMOC2 SMTNL1 SMURF2 SMYD2 SMYD3 SNAI2 SNAP25 SNRNP35 SNRNP48 SNTB1 SNTG1 SNX10 SNX9 SOCS5 SOD1 SORBS1 SORBS2 SORCS1 SORD SORL1 SOS1 SOST SOX3 SOX4 SOX6 SP1 SP100 SP140L SP4 SP7 SPACA1 SPACA3 SPAG17 SPAG6 SPANXN1 SPANXN4 SPATA31A7 SPATS2 SPCS3 SPHKAP SPINK5 SPINK9 SPINT3 SPOCK1 SPOCK3 SPP2 SPRED2 SPRY1 SPRY4 SPTLC2 SPTSSA SPTSSB SRGAP2 SRGAP2B SRP9 SRPK1 SRPRB SRR SRSF5 SSTR1 ST3GAL5 ST3GAL6 ST6GAL1 ST6GAL2 ST6GALNAC2 ST6GALNAC3 STAC STAG2 STARD4 STARD6 STAT1 STAT3 STAT4 STC1 STC2 STEAP4 STK31 STMN2 STMN4 STPG4 STRA8 STRN3 STT3B STX11 STX2 STXBP5L STXBP6 SUB1 SUCLG1 SUCLG2 SUCO SULT1C3 SULT1C4 SUPT7L SUZ12 SWAP70 SYNM SYNPO SYT10 SYT2 SYTL2 TACR1 TACR3 TAF1A TAF1B TAFA2 TANK TAS2R16 TASOR TAX1BP1 TBC1D16 TBC1D19 TBC1D2 TBC1D31 TBC1D32 TBC1D5 TBX15 TBX18 TBX3 TCEA1 TCEA3 TCEAL1 TCEAL9 TCERG1 TEAD1 TECRL TECTB TENM2 TENM4 TERF1 TEX9 TFDP2 TFIP11 TFRC TGFB3 TGFBRAP1 THBS2 THNSL2 THOC3 THSD7A THSD7B TIMM21 TIMP3 TINAGL1 TLE1 TLK1 TLL1 TLX3 TM4SF19 TM4SF20 TMBIM6 TMC1 TMED10 TMEM101 TMEM125 TMEM132D TMEM150C TMEM156 TMEM165 TMEM167B TMEM168 TMEM169 TMEM17 TMEM170B TMEM178B TMEM18 TMEM196 TMEM200C TMEM222 TMEM229A TMEM229B TMEM232 TMEM239 TMEM242 TMEM26 TMEM41A TMEM51 TMEM64 TMEM72 TMEM74 TMOD1 TMPRSS11B TMPRSS11D TMPRSS15 TMPRSS5 TMPRSS6 TMPRSS7 TMT1B TMTC1 TMTC2 TMTC3 TNC TNFAIP6 TNFRSF10D TNFRSF17 TNFSF11 TNFSF13B TNFSF18 TNFSF4 TNIK TNIP1 TNMD TNNT2 TNRC6B TOM1L1 TOMM6 TOP1 TOP2B TOR1AIP2 TOR3A TOR4A TP53AIP1 TPBG TPD52L1 TPGS2 TPK1 TPM1 TPST1 TPTE TRAFD1 TREH TRHR TRIB2 TRIL TRIM2 TRIM24 TRIM25 TRIM32 TRIM35 TRIM42 TRIM43 TRIM44 TRIM68 TRIML1 TRIO TRIP4 TRMT9B TRPA1 TRPC5 TRPC5OS TRPM2 TRPM3 TRPS1 TSEN15 TSEN2 TSHZ2 TSKU TSLIG3B TSPAN12 TSPAN14 TSPAN15 TSPAN5 TSPO2 TSPYL5 TSSK1B TTBK2 TTC1 TTC14 TTC33 TTC39C TTLL11 TTLL4 TTPAL TUSC3 TWIST1 TWIST2 TWSG1 TXLNB TXLNG TXNDC2 TXNDC8 TXNIP TYRP1 TYW1B UBA7 UBE2E2 UBE2E3 UBE2H UBE2L6 UBE2NL UBE2U UBE2W UBE3A UBR2 UGCG UGDH UGGT2 UGT1A6 UGT1A7 UGT2A1 UGT2B17 UGT2B4 UHRF2 ULK1 ULK4 UNC5B UNC5C UNC5D UNC80 UPF2 UROD USP10 USP17L15 USP17L22 USP43 USP7 UST UTP23 UTRN UVRAG VASH2 VCAM1 VCF1 VCL VCX2 VEGFA VEGFC VEZT VGLL3 VIT VOPP1 VRK2 VSNL1 VWA2 VWA3A VWA3B VWA5B1 VWA8 VWCE WASHC2C WDFY2 WDPCP WDR20 WDR26 WDR41 WDR75 WNT11 WNT16 WNT5A WRAP73 WSB1 WTAP WWC1 WWOX XKR4 XKR6 XKR8 XKRX XYLT1 YAE1 YAP1 YBX1 YES1 YTHDF3 YY1AP1 ZBBX ZBED2 ZBTB17 ZBTB2 ZBTB33 ZBTB35 ZBTB38 ZBTB44 ZBTB49 ZBTB7C ZBTB8B ZC2HC1B ZC3H12C ZC3H7A ZDHHC20 ZDHHC22 ZDHHC23 ZFP36L1 ZFX ZHX2 ZKSCAN5 ZMYM4 ZNF132 ZNF143 ZNF175 ZNF184 ZNF200 ZNF212 ZNF214 ZNF250 ZNF254 ZNF318 ZNF322 ZNF346 ZNF354A ZNF410 ZNF431 ZNF438 ZNF475 ZNF512 ZNF518A ZNF519 ZNF608 ZNF644 ZNF648 ZNF654 ZNF658 ZNF675 ZNF7 ZNF704 ZNF706 ZNF716 ZNF92 ZNRF1 ZP4 ZPLD1 ZRANB1 ZSWIM6
